Paper: PMC10754322
Gene lists read by software from the paper's tables and supplementary files (Rummagene). Names were converted to human gene symbols, whatever the organism studied; row order is not kept.

Column: ETLS-7-349.nxml--Disorder_name
Caption: 50 REs known to cause disease and of which 18 cause ataxias (summarised in **Table 1**)  Overview of ataxias caused by pathogenic REs 1ATXN1ATXN3ATN1ATXN2ATXN7FXNCACNA1ATBPATXN8 (ATXN8OS)PPP2R2BATXN10BEAN1 (TK2)NOP56DAB1RFC1GLSFGF14THAP11
Genes (15): ATN1, ATXN1, ATXN10, ATXN3, ATXN7, CACNA1A, DAB1, FGF14, FXN, GLS, NOP56, PPP2R2B, RFC1, TBP, TWNK
